Paper: PMC8470817
Source: Rummagene, which extracts columns of genes from supplementary tables. Genes are given as human symbols even where the study used another organism, and not in the table's order.

Column: cancers-13-04613.nxml--Upstream_Regulator
Caption: with altered expression profiles derived from microarray analysis were imported into the IPA tool. **Table 1**  The top 20 activated upstream regulators predicted by IPAIL1RNepigallocatechin-gallateNKX2-3Irgm1TP53CDKN1AfulvestrantU0126PTGER4gentamicinPTENRB1fenretinideMEOX2RPSASP600125IgGACKR2
Genes (10): ACKR2, CDKN1A, IL1RN, MEOX2, NKX2-3, PTEN, PTGER4, RB1, RPSA, TP53
